Paper: PMC5872397 (part 7 of 7)
Source: Rummagene, which extracts columns of genes from supplementary tables. Genes are given as human symbols even where the study used another organism, and not in the table's order.

Column: 13059_2018_1420_MOESM1_ESM.xlsx-Table_S14-Unnamed_1
Caption: tissue was transplanted into mice as described previously to create patient derived xenografts (PDX) [**1**]  Tables S1-S21. (XLSX 1010 kb)
Genes (1944): AAGAB, AAK1, AAR2, AATF, ABCA3, ABCB1, ABCE1, ABCG2, ABHD16A, ABHD17C, ABL1, ACADL, ACBD4, ACTB, ACTL6A, ACTR2, ACTR3, ADAM19, ADAM33, ADAMTS10, ADCY3, ADK, ADNP2, ADPRH, ADSS2, AFAP1L1, AFF1, AFG2A, AFG3L2, AGAP1, AGO1, AGO2, AGO4, AHCTF1, AHI1, AHR, AIDA, AKAP13, ALKBH8, ALOX5, ALPL, ALS2CL, ALYREF, AMD1, AMER1, AMFR, AMMECR1, AMMECR1L, AMPD2, ANAPC1, ANGPTL7, ANKRD12, ANKRD17, ANKRD18A, ANKRD44, ANKRD52, ANKS6, ANLN, ANO6, ANP32E, ANTXR2, ANXA5, AOX1, AP2S1, AP3B1, AP3D1, AP5M1, AP5Z1, APAF1, APBA3, APEX2, APH1B, APLF, ARAP3, ARB2A, ARFIP1, ARHGAP11A, ARHGAP11B, ARHGAP19, ARHGAP22, ARHGAP25, ARHGAP35, ARHGAP5, ARHGDIB, ARHGEF1, ARHGEF11, ARHGEF12, ARHGEF18, ARHGEF2, ARHGEF40, ARID2, ARL13B, ARL4A, ARL6, ARMCX4, ARPC5L, ARRDC3, ARSA, ASAH1, ASAP1, ASAP2, ASCC3, ASF1B, ASH1L, ASH2L, ASPM, ASXL1, ASXL2, ATAD2, ATAD2B, ATAD5, ATF6B, ATF7, ATG4C, ATG4D, ATOH7, ATP11B, ATP1B1, ATP6AP1, ATP6V0A1, ATP6V0C, ATR, ATRNL1, ATRX, ATXN7, AURKA, AURKB, AUTS2, B3GALNT2, B3GAT3, B3GNT5, B4GALNT4, B4GALT2, BACH1, BAG1, BAG6, BARD1, BASP1, BAZ1B, BBS12, BBS9, BCAT1, BCL2, BCL2L11, BDH1, BEND3, BEX1, BEX2, BEX3, BEX4, BIRC5, BLMH, BMAL2, BMF, BMI1, BOD1L1, BOLA3, BOP1, BPHL, BRAT1, BRCC3, BRF1, BRINP2, BRIP1, BTBD3, BTN2A2, BUB1, BUB1B, BZW1, BZW2, C12orf76, C16orf89, C18orf54, C1RL, C1orf216, C1orf226, C1orf74, C22orf42, C2orf66, C2orf69, C3orf70, C4B, C4orf46, C5AR1, C5orf15, C5orf34, C6orf120, CA12, CAB39, CABLES2, CACNA1H, CACNA1I, CACNA2D1, CACTIN, CACYBP, CADM4, CADPS, CALM3, CALN1, CAMKV, CAMSAP1, CAMSAP2, CAMSAP3, CAND1, CANX, CAP1, CAPG, CARM1, CAVIN2, CBFA2T3, CBX3, CBX5, CCDC126, CCDC138, CCDC144A, CCDC15, CCDC180, CCDC22, CCDC74A, CCL2, CCM2, CCN4, CCN5, CCNA2, CCNB1, CCNB2, CCNC, CCNF, CCT5, CCT7, CCZ1, CD44, CD74, CD81, CDC20, CDC25A, CDC25B, CDC27, CDC42BPA, CDC42EP5, CDC42SE1, CDC7, CDC73, CDCA2, CDCA3, CDCA4, CDCA5, CDCA8, CDIPT, CDK1, CDK13, CDK14, CDK5, CDK6, CDKN2C, CDKN3, CEACAM1, CELF4, CELF5, CENPA, CENPC, CENPE, CENPF, CENPH, CENPI, CENPL, CENPM, CENPN, CENPO, CENPU, CEP128, CEP164, CEP295, CEP350, CEP55, CEP57L1, CEP63, CEP72, CEP83, CEP97, CEPT1, CERS5, CERT1, CFAP161, CFD, CFH, CFI, CGGBP1, CHAF1A, CHAF1B, CHGB, CHI3L1, CHMP3, CHMP4B, CHMP7, CHPT1, CHRM1, CHST2, CILK1, CILP2, CIMIP5, CIP2A, CIT, CKAP2, CKAP2L, CKS1B, CKS2, CLCN7, CLDN3, CLDND2, CLGN, CLIC2, CLMB, CLOCK, CLPX, CLSPN, CLSTN2, CLSTN3, CLVS2, CMC4, CMPK1, CMTM8, CNNM1, CNOT6L, CNPY1, CNPY3, CNTLN, CNTN4, COA7, COL11A2, COL27A1, COL5A2, COMMD8, COMTD1, COP1, COQ2, COQ3, CORO1C, COX14, COX19, COX6A1, COXFA4, CPA4, CPAMD8, CPAP, CPED1, CPNE7, CPSF3, CPXM1, CRACR2A, CRB1, CREB3L2, CREB5, CRELD1, CREM, CRNKL1, CRPPA, CRYBG3, CRYM, CSE1L, CSNK1G1, CSPG4, CSRNP1, CSTF1, CSTF2, CTC1, CTCF, CTH, CTNNBL1, CTNS, CTPS1, CTSD, CTSF, CUL3, CUTA, CYB5R4, CYCS, CYTH3, DAP, DARS2, DBF4, DBF4B, DCAF15, DCAF6, DCK, DCLRE1B, DCPS, DCT, DDHD1, DDI2, DDX23, DDX39A, DDX3X, DDX46, DDX52, DECR1, DEDD, DENND4A, DENR, DEPDC1, DEPDC1B, DEPP1, DESI2, DGKH, DHX15, DIAPH1, DIAPH3, DIMT1, DISP1, DKC1, DKK3, DLC1, DLGAP5, DLK1, DNA2, DNAAF5, DNAH14, DNAH9, DNAJA4, DNAJC17, DNASE2, DNM1, DNM1L, DNMT1, DOHH, DOT1L, DPP10, DPP8, DPP9, DPT, DR1, DSCC1, DSN1, DSTN, DSTYK, DTL, DTYMK, DUSP5, DYM, DYNLL1, DYRK2, DYRK3, E2F1, E2F6, E2F7, E2F8, EBNA1BP2, ECEL1, ECM1, ECPAS, ECT2, EDRF1, EGR2, EIF2AK1, EIF2B5, EIF3B, EIF4G2, EIF5B, EIF6, ELAVL1, ELOF1, ELOVL1, ELOVL5, EMID1, EN2, ENOX2, ENPP4, ENPP5, ENY2, EP400, EPB41L2, EPHA7, EPHX2, EPS15L1, ERC1, ERCC6L, ERCC6L2, ERFE, ERLEC1, ERP29, ESCO2, ESPL1, ESR1, ESRP2, ESYT2, ETFA, ETV1, ETV5, EVC, EWSR1, EXD3, EXO1, EXOC8, EXOSC9, EZH2, F7, FADS2, FAF1, FAM110A, FAM111B, FAM120A, FAM174A, FAM20A, FAM20B, FAM234A, FAM234B, FAM43B, FANCB, FANCC, FANCI, FANCM, FAR1, FARSB, FASTKD1, FASTKD4, FAXDC2, FBLN2, FBN3, FBXL17, FBXL18, FBXL20, FBXL4, FBXL7, FBXO28, FBXO30, FBXO48, FBXO5, FBXO6, FBXO9, FBXW2, FCGRT, FCHO2, FCHSD1, FEM1A, FEM1B, FEM1C, FEN1, FER, FGF9, FGFBP3, FGGY, FH, FIGN, FIRRM, FKBP10, FKBP15, FKBP6, FLNA, FMNL2, FMNL3, FMR1, FNBP1, FNDC11, FNIP2, FOXD2, FOXF1, FOXH1, FOXM1, FPGT, FRMD6, FRS2, FSD1L, FSTL3, FSTL4, FUCA1, FXN, FZD5, FZR1, G3BP2, GAA, GABPA, GABRB3, GABRQ, GAD1, GADD45GIP1, GALM, GALNT14, GAN, GANC, GAPDH, GAPVD1, GAS1, GAS2L1, GAS6, GATAD2A, GCDH, GCFC2, GDPD3, GDPD5, GEMIN5, GEN1, GFOD2, GFRA1, GGCT, GINS1, GINS4, GK, GLB1, GLCCI1, GLI2, GLS, GLT1D1, GMCL1, GMEB1, GNA11, GNA12, GNAZ, GNB4, GNL3L, GNPAT, GNPDA2, GNPNAT1, GNPTG, GOLGA1, GOLIM4, GORASP1, GPATCH4, GPC3, GPC4, GPD1, GPR160, GPR161, GPRC5B, GPRIN1, GPSM1, GPSM2, GPX3, GRAMD1C, GREB1L, GRHL1, GRIA1, GRIK5, GRM7, GRN, GRPEL1, GRSF1, GRWD1, GSDME, GSPT1, GSTCD, GSTM2, GTF2H1, GTF3C4, GTPBP4, GTSE1, GZF1, H1-5, H2AC17, H2AC20, H2AZ2, H2BC21, H2BC9, H3C12, HADH, HAGH, HASPIN, HAUS3, HAUS6, HAUS8, HBQ1, HCFC1, HCFC1R1, HDAC8, HDGF, HDHD3, HEATR1, HELQ, HELZ, HERC1, HEY1, HGF, HID1, HJURP, HLA-DOA, HLA-DPA1, HLA-DQA1, HLA-DRA, HLA-DRB1, HLA-DRB5, HMG20B, HMGB3, HMGCR, HMMR, HNRNPA2B1, HNRNPAB, HNRNPD, HNRNPK, HNRNPL, HNRNPM, HNRNPU, HNRNPUL1, HOMER1, HOXA5, HOXB13, HOXB3, HOXC10, HP1BP3, HPS1, HS3ST5, HSD17B10, HSD17B12, HSD17B8, HSPA13, HSPA14, HSPA1A, HSPA1B, HSPA2, HSPA4, HSPA8, HSPB6, HTATSF1, HTR1D, HUS1, HYCC1, ICA1L, ICAM1, ICE1, IDE, IFFO1, IFI27L2, IFT80, IGFBP5, IGFLR1, IGSF8, IL16, IL4R, ILKAP, IMMT, IMPDH1, INAVA, INCENP, ING4, INIP, INKA1, INKA2, INO80B, INO80D, INPP4A, INTS1, INTS12, INTS13, INTS15, INTS7, INTS8, INTS9, INVS, IPO13, IPO9, IPPK, IQCE, IQGAP3, IQSEC3, IRAK1, IRF7, IRS2, IRX5, ISG20L2, ISL2, ISYNA1, ITCH, ITGA9, ITM2B, ITM2C, ITPKC, ITPRIPL1, ITPRIPL2, JAK1, JAK2, JDP2, JOSD2, JPH2, JUP, KANK1, KANK2, KANK4, KAT6A, KAT8, KATNA1, KBTBD2, KBTBD8, KCNA4, KCND1, KCNE3, KCNIP4, KCNJ12, KCNT2, KCTD17, KCTD20, KCTD21, KDM5A, KHDRBS1, KHDRBS3, KHSRP, KIAA0586, KIAA1671, KIF11, KIF14, KIF15, KIF16B, KIF18A, KIF18B, KIF1C, KIF20A, KIF20B, KIF23, KIF2C, KIF3B, KIF4A, KIFC1, KIFC3, KLF16, KLF6, KLHL15, KLHL23, KLHL26, KLHL4, KLHL8, KMT2E, KMT5C, KNL1, KNSTRN, KPNA2, KPNA6, KRCC1, KRI1, L2HGDH, L3MBTL1, LAMC1, LAMP1, LANCL2, LAS1L, LATS1, LBX1, LCN12, LDB1, LDB2, LDLRAP1, LEMD1, LETM1, LETMD1, LGALS1, LIG3, LIMD1, LIN54, LIN7A, LIN9, LIPG, LMAN2, LMAN2L, LMF1, LMNA, LMNB1, LMNB2, LMO7, LNPK, LPAR2, LPGAT1, LPIN2, LRCH3, LRP4, LRRC10B, LRRC3, LRRC66, LRRFIP1, LRRIQ3, LRWD1, LSM4, LSM5, LSM7, LTBP3, LTV1, LUZP1, LY6H, LYAR, LYPD1, LYPD3, LYPD6, LYRM7, LZTFL1, MACROH2A1, MAD1L1, MAD2L1, MAGEL2, MAN1B1, MANBA, MAP2K3, MAP2K7, MAP3K10, MAP3K2, MAP3K3, MAP3K4, MAP3K7CL, MAP3K8, MAP7D3, MAPK14, MAPK3, MAPK7, MAPKAP1, MAPRE1, MARS2, MAST2, MATN2, MAVS, MBD2, MBD3, MBNL3, MBOAT7, MC5R, MCCC2, MCF2L2, MCM10, MCM8, MCRS1, MDN1, ME2, MED13, MED13L, MED18, MED22, MED7, MELK, MEMO1, METAP1, METTL4, MEX3D, MFN1, MFSD8, MGA, MGAT3, MGME1, MIB1, MICALL2, MICOS10, MIDN, MIMS1, MINPP1, MIOS, MIS18A, MKKS, MLANA, MLH3, MLLT1, MMAA, MMS22L, MND1, MNS1, MNX1, MOB1A, MOB1B, MOB3A, MOCS2, MOGS, MOSPD2, MPHOSPH9, MPP1, MPRIP, MRE11, MRFAP1, MRFAP1L1, MRGBP, MRM2, MRPL13, MRPL15, MRPL23, MRPL32, MRPL35, MRPL37, MRPL47, MRPL50, MRPS5, MRPS9, MRTO4, MSH2, MSI2, MSN, MT-ND3, MT-ND4, MTCH2, MTCL2, MTDH, MTERF3, MTF1, MTFR1, MTFR2, MTO1, MTR, MTRES1, MVD, MYBL2, MYBPH, MYO10, MYO19, MYO9A, MYO9B, MYPOP, NAA15, NAA20, NAALADL2, NACC1, NAE1, NAGLU, NANP, NAP1L2, NASP, NAT16, NBEAL1, NBN, NBPF10, NBPF14, NBPF20, NBPF3, NBPF8, NCAPD2, NCAPD3, NCAPG, NCAPG2, NCAPH, NCBP1, NCBP3, NCKAP1, NCOA1, NCOA3, NCOA6, NCOR2, NDC1, NDC80, NDFIP1, NDN, NDUFA8, NDUFAF4, NDUFAF5, NDUFAF8, NECTIN2, NEDD1, NEFM, NEIL3, NEK10, NEK2, NEK9, NES, NEU1, NEURL1B, NFATC3, NFE2L1, NFIA, NFIC, NFIX, NFKB1, NGFR, NHEJ1, NHLRC3, NHS, NIBAN1, NIN, NINL, NIPBL, NKX2-5, NKX3-2, NLRP2, NMB, NME7, NOD2, NOL10, NOMO1, NOMO2, NOMO3, NONO, NOP14, NOS2, NOTCH2, NOXA1, NPDC1, NPHP1, NPIPB15, NPY2R, NR2F1, NR2F6, NRBP2, NRCAM, NRDC, NRF1, NSD1, NSD2, NSFL1C, NSMCE1, NSRP1, NSUN2, NTN3, NTNG1, NUCB1, NUCKS1, NUDT1, NUDT19, NUF2, NUP155, NUP188, NUP35, NUP43, NUP50, NUP54, NUP62, NUPR1, NUSAP1, OAZ1, OBSCN, OBSL1, ODAD2, ODF2, OPN3, ORAI3, ORC1, ORMDL3, OS9, OSBPL11, OSBPL1A, OSBPL3, OSTF1, OTUD4, OTUD7B, OTULIN, P3H4, PA2G4, PABPC4, PACSIN1, PAK5, PALM2AKAP2, PANK2, PANX2, PAPLN, PAQR3, PARM1, PARPBP, PAWR, PAX3, PAX6, PBK, PCBP3, PCNA, PCP4L1, PCSK1N, PCSK9, PCYOX1L, PDCD5, PDCL3, PDE2A, PDE7A, PDE7B, PDE8A, PDGFB, PDHA1, PDK3, PDS5A, PEAK3, PEDS1, PEX12, PEX3, PEX5L, PFN1, PGAP4, PGM2, PGRMC1, PHACTR4, PHC2, PHF14, PHF2, PHF20, PHYHIP, PI4K2B, PIAS1, PIAS3, PIF1, PIGO, PIGS, PIGZ, PIK3CA, PIK3IP1, PIK3R1, PIK3R3, PIKFYVE, PIMREG, PIN4, PIP5K1C, PIPOX, PITPNM3, PITX1, PKP4, PLA2G15, PLA2G6, PLAAT3, PLAAT4, PLAGL2, PLD3, PLEKHA5, PLEKHA7, PLEKHA8, PLEKHF2, PLGRKT, PLIN3, PLK1, PLK4, PLTP, PLXNA1, PLXNC1, PMS1, PMS2, PNO1, PNOC, PNPT1, POC1A, POFUT2, POGK, POLA1, POLA2, POLD2, POLD3, POLE2, POLH, POLK, POLL, POLQ, POLR1A, POLR1F, POLR2B, POLR2D, POLR2F, POLR3F, POLR3G, POU5F1, PPA2, PPFIBP1, PPFIBP2, PPIA, PPID, PPM1L, PPME1, PPP1CA, PPP1R12B, PPP1R18, PPP1R26, PPP1R9B, PPP2R5D, PPP4R1, PPP4R3B, PPP4R4, PPP5C, PPP6R1, PRC1, PRCC, PRDM5, PRDM6, PRDX1, PRKACA, PRKCB, PRKCE, PRKCI, PRKCSH, PRKDC, PROSER3, PROX1, PRPF4, PRPF40B, PRPS2, PRR11, PRR14, PRR4, PRR5, PRRG1, PRSS23, PRSS27, PRSS8, PRXL2A, PSAP, PSD3, PSMA4, PSMA7, PSMD1, PSMD14, PSMD2, PSMG3, PTAR1, PTBP1, PTBP2, PTGDS, PTGR1, PTMA, PTP4A2, PTPA, PTPN11, PTPN14, PTPN21, PTPRM, PTTG1, PUM2, PUS7, PUS7L, PXMP4, PYGB, PYGL, PYROXD2, QPCT, QPCTL, QPRT, QRSL1, QSER1, QSOX1, R3HDM1, RAB11FIP1, RAB17, RAB22A, RAB26, RAB28, RAB32, RAB35, RAB3IP, RAB8A, RABEPK, RABGAP1L, RABIF, RAC1, RACGAP1, RAD51, RAD51AP1, RAD54B, RAD54L, RAE1, RAI2, RALBP1, RALGAPB, RALY, RAN, RANBP17, RANBP3, RAP1B, RAP2B, RAP2C, RAPGEF6, RARRES2, RASA1, RASD2, RASL12, RASSF5, RASSF7, RAVER1, RBAK, RBBP5, RBBP9, RBFA, RBL1, RBM10, RBM14, RBM15, RBM3, RBM38, RBMS2, RBMS3, RBP5, RBPMS2, RCC1, RCL1, RDH10, REL, RELT, REST, RETREG1, RETREG3, REV1, REX1BD, RGMA, RGS19, RHBDL1, RHNO1, RHOBTB1, RIF1, RIIAD1, RITA1, RMI1, RNASEH1, RNASEH2A, RNF126, RNF157, RNF169, RNF2, RNF208, RNF216, RNF220, RNF24, RNF4, RNF5, RNGTT, ROCK2, RP9, RPAP3, RPGR, RPIA, RPP25L, RPRD2, RPS6KA6, RRM1, RRM2, RSPH10B, RSRC1, RSRP1, RSU1, RTN4IP1, RUFY2, RUMY1, RUMY2, RUMY4, RUNDC3B, RUNX1, RUSC1, RUSF1, RUVBL2, RXRA, RXYLT1, S100A2, SACK1D, SAE1, SAFB, SAMD1, SAMD4B, SANBR, SAP130, SARAF, SASH1, SAT1, SATB2, SBNO1, SCAP, SCARB1, SCD, SCLT1, SCLY, SCMH1, SCML2, SCN1B, SCN2B, SCP2, SCRN2, SCYL3, SDAD1, SEC61G, SEC63, SEMA4A, SEPHS1, SERBP1, SERINC1, SERTAD1, SERTAD2, SESN3, SETBP1, SETX, SEZ6L2, SFMBT1, SFT2D2, SGO1, SGO2, SGSH, SGSM1, SH2B1, SH3BGRL, SH3GL1, SH3KBP1, SH3PXD2B, SHC3, SHCBP1, SHOX2, SHPRH, SHROOM2, SIGLEC15, SIK2, SIK3, SIMC1, SIRT6, SKA1, SKA2, SKA3, SKP2, SLAIN2, SLAMF9, SLC11A2, SLC12A2, SLC14A1, SLC15A4, SLC17A8, SLC23A1, SLC25A15, SLC25A37, SLC26A11, SLC26A4, SLC27A3, SLC27A4, SLC29A2, SLC30A9, SLC33A2, SLC35A2, SLC35F1, SLC35H1, SLC37A2, SLC39A7, SLC44A2, SLC44A5, SLC5A9, SLC6A16, SLC7A6, SLC7A7, SLC8A2, SLC9B2, SLFN12, SLX4, SMAD4, SMAD5, SMAP1, SMARCA4, SMARCD1, SMC1A, SMC2, SMC4, SMC6, SMCO2, SMCR8, SMG1, SMG7, SMIM12, SMIM24, SMPD2, SMTN, SMTNL1, SNAI2, SNAP25, SNAP91, SNRK, SNRNP40, SNRPB, SNRPB2, SNRPD1, SNRPF, SNTB2, SNTG2, SNX13, SNX18, SNX24, SNX33, SNX9, SOCS1, SOCS5, SORCS1, SOS1, SOWAHC, SOX5, SP4, SP6, SP9, SPAG5, SPATA6, SPATS2L, SPC24, SPC25, SPDEF, SPDL1, SPEF2, SPHKAP, SPNS1, SPON2, SPOPL, SPRED1, SPRED2, SPRED3, SPRN, SPRTN, SPRY1, SPRY4, SPSB3, SPTSSA, SRD5A3, SREBF1, SRF, SRI, SRPX2, SRSF1, SRSF7, SRXN1, SSB, SSBP4, SSH2, SSX2IP, ST8SIA3, ST8SIA5, STAG1, STARD7, STARD8, STC2, STIL, STK17B, STK3, STK4, STMN1, STMN2, STON2, STRADB, STRBP, STRIP2, STRN, STRN4, STUM, STX18, STX1B, STX2, STXBP5, SUGCT, SULT1C4, SURF6, SUSD6, SUV39H2, SV2B, SYDE1, SYNPR, SYS1, SYT12, SYT14, SYT6, SYTL4, SZT2, TAC3, TACC1, TACC3, TADA2B, TAF1B, TAF2, TAF3, TAF4, TAGLN2, TANGO6, TANK, TAOK1, TARDBP, TAS2R14, TAS2R19, TAS2R20, TASOR2, TATDN2, TBC1D2B, TBC1D5, TBK1, TBL1XR1, TCEAL5, TCEANC2, TCF19, TCF3, TCF4, TCIM, TCOF1, TEAD1, TEAD3, TEDC1, TENT4A, TET2, TET3, TG, TGFB2, TGFBR2, TGFBRAP1, THEM4, THOC2, THOC5, THOP1, THRA, TICRR, TIGD1, TIGD2, TIMCC, TIMELESS, TIMM10, TIMM21, TIMM8A, TIPE1, TJP2, TLN2, TLNRD1, TM2D3, TM4SF1, TM7SF2, TMBIM6, TMED1, TMEM101, TMEM109, TMEM123, TMEM132A, TMEM132B, TMEM161B, TMEM164, TMEM192, TMEM219, TMEM223, TMEM266, TMEM267, TMEM51, TMEM62, TMEM74, TMEM79, TMEM80, TMEM86A, TMEM87A, TMPO, TMTC4, TMX2, TMX4, TNFAIP6, TNFAIP8, TNIK, TNPO1, TOP2A, TOP3A, TPD52L1, TPGS1, TPK1, TPM3, TPM4, TPP1, TPRKB, TPX2, TRAF6, TRAIP, TRAK2, TRAPPC2L, TRIM13, TRIM17, TRIM2, TRIM26, TRIM44, TRIM59, TRIM74, TRIP12, TRMT10A, TRMT6, TRO, TROAP, TRPC4AP, TRPS1, TRRAP, TSLIG1, TSLIG3B, TSPAN10, TSPAN4, TTC17, TTC23, TTC24, TTF2, TTI1, TTK, TTL, TTLL11, TUBA1B, TUBB, TUBB4A, TUBB4B, TUFM, TUSC3, TUT7, TXNDC11, TXNDC9, TYMS, TYW1, TYW3, U2SURP, UBA6, UBE2C, UBE2D3, UBE2D4, UBE2G1, UBE2J1, UBE2K, UBE2L3, UBE2S, UBE2T, UBE2V1, UBE3C, UBR7, UBTD2, UCK2, UFC1, UFD1, UGDH, UGGT2, UGP2, UHMK1, UHRF1, UPF1, UQCC1, URB2, USB1, USF3, USP1, USP13, USP24, USP30, USP38, USP42, USP44, USP46, USP51, USP6NL, UTP3, VAMP2, VAPB, VASP, VAT1, VAX2, VBP1, VDAC1, VDAC3, VGF, VMA21, VPS35L, VPS54, VSTM4, VTA1, VTI1B, WARS2, WBP1L, WDFY2, WDHD1, WDR1, WDR12, WDR24, WDR41, WDR5, WDR62, WDR82, WIPF1, WIZ, WNK2, WSB2, WTIP, WWC3, XPO7, XRCC1, XRCC2, XRN2, XYLB, YAP1, YES1, YIPF3, YTHDF2, YWHAB, YWHAQ, ZBED6, ZBTB20, ZBTB24, ZBTB39, ZBTB41, ZBTB47, ZBTB7A, ZC3H11A, ZC3H12C, ZC3H7B, ZC3H8, ZEB1, ZFP30, ZFP36L1, ZFP36L2, ZFP37, ZFP91, ZFTRAF1, ZFX, ZFYVE27, ZHX3, ZMPSTE24, ZMYM1, ZNF12, ZNF121, ZNF124, ZNF142, ZNF169, ZNF189, ZNF20, ZNF205, ZNF221, ZNF229, ZNF236, ZNF253, ZNF264, ZNF275, ZNF28, ZNF281, ZNF287, ZNF318, ZNF33A, ZNF347, ZNF35, ZNF358, ZNF41, ZNF410, ZNF416, ZNF426, ZNF432, ZNF439, ZNF440, ZNF441, ZNF45, ZNF470, ZNF486, ZNF500, ZNF507, ZNF521, ZNF527, ZNF530, ZNF543, ZNF554, ZNF557, ZNF561, ZNF562, ZNF570, ZNF585B, ZNF592, ZNF607, ZNF611, ZNF614, ZNF615, ZNF616, ZNF669, ZNF69, ZNF700, ZNF709, ZNF71, ZNF724, ZNF749, ZNF778, ZNF780A, ZNF780B, ZNF79, ZNF790, ZNF791, ZNF800, ZNF816, ZNF829, ZNF844, ZNF879, ZNF891, ZNFX1, ZSCAN20, ZSCAN22, ZWINT, ZXDA

Column: 13059_2018_1420_MOESM1_ESM.xlsx-Table_S14-Unnamed_2
Caption: tissue was transplanted into mice as described previously to create patient derived xenografts (PDX) [**1**]  Tables S1-S21. (XLSX 1010 kb)
Genes (576): A3GALT2, AADAT, ABCB10, ABCC2, ABHD16A, ACADL, ACO2, ACOT11, ACYP1, ADAMTS7, ADGRD1, ADSS2, AGPAT1, AGRN, AGTR1, AHCTF1, ALMS1, ANGEL1, ANGEL2, ANKRD28, ANKRD36, ANKRD36B, ANKRD53, ANKRD54, AP1B1, AP3M2, APLP1, ARHGAP19, ARHGDIA, ARHGEF19, ARHGEF2, ARHGEF25, ARL6IP1, ASXL2, ATAD1, ATAD2B, ATF6B, ATF7, ATP1B2, ATP6V0C, ATP6V1G1, ATR, ATRN, B4GALT7, BAIAP2L2, BBS1, BBS2, BCS1L, BEX3, BEX4, BFAR, BNIP3L, BPNT1, BRD8, BRI3BP, BRIP1, BTBD3, BTN2A2, C12orf76, C18orf54, C22orf23, CACFD1, CACYBP, CASKIN1, CAV3, CAVIN2, CBX6, CCL2, CCNB3, CCND1, CD160, CD74, CDC26, CDC42BPB, CDC42EP5, CDC6, CDH11, CDH22, CDK5R2, CENPM, CENPO, CEP97, CEPT1, CERK, CERT1, CFDP1, CHAC2, CHRDL1, CHUK, CHURC1, CIMIP5, CLIC6, CLK3, CMIP, CMTR1, CNPY1, COBLL1, COG2, COP1, COX16, COX7A2, CPNE5, CRACR2A, CRYBA2, CS, CSF2RA, CSNK2A3, CSNK2B, CSPG4, CSRNP2, CUTA, CYB5R3, CYP20A1, DAPL1, DARS2, DCK, DCLRE1A, DCLRE1C, DCTD, DCTN3, DCUN1D3, DDI2, DDX19B, DEXI, DHRS1, DHX15, DHX40, DISP1, DLL4, DNA2, DNAAF9, DNAJA4, DNAJC4, DNAJC9, DNM1L, DNMT1, DOHH, DOT1L, DPT, DTL, DUSP18, E2F6, ECM1, EDEM3, EEF1A1, EEF2K, EFR3B, ELK4, ELOB, ELOVL5, EML5, EN2, ENTPD1, EP300, EPHX2, EPM2AIP1, ERVMER34-1, ESS2, ESYT3, ETV6, EWSR1, EXO1, EXOC8, F2, FAM174C, FAM20A, FAM20B, FAM234A, FAM24B, FAM50B, FBXO28, FBXO48, FGF11, FGF22, FGF7, FIS1, FLACC1, FLOT1, FLRT3, FMNL3, FMO3, FNDC3B, FOXD2, FPGT, FRMPD2, FSAF1, FSD1L, FUT8, GABRQ, GALT, GAS2L1, GAS7, GCNT2, GEN1, GKAP1, GLIPR2, GLRX2, GMEB1, GMPPA, GNA11, GNPAT, GNPDA1, GNRH1, GPC1, GPM6A, GPR107, GPRASP1, GPRC5B, GPRIN1, GPT2, GRAMD4, GRM8, GSX2, GTF2H2C, GTPBP2, GYPC, H2BC12, H2BC21, H3C12, HAAO, HEATR1, HELLS, HEXA, HGD, HIC2, HIRA, HMGXB4, HOXD4, HS3ST5, HSDL1, HSPA14, HSPA1B, IDE, IFFO1, IFT20, IGSF1, INO80D, INSRR, INTS7, INVS, ITGBL1, ITSN2, JARID2, JOSD1, JPH2, JSRP1, KCNK10, KCTD17, KIF11, KIF3B, KLHDC3, KLHL11, KLHL20, KRI1, L3MBTL2, L3MBTL4, LCN12, LCOR, LGALS1, LGI2, LIN9, LMAN2L, LMBRD1, LMO7, LOXL3, LPIN1, LRCH1, LRCH3, LRRC63, LRRIQ3, LRRK1, LUZP1, LYPD5, LYPD6B, LZTR1, MAP3K2, MAP3K3, MAP4K4, MAPK1, MARK3, MAVS, MCM10, MED15, MEI1, METTL18, METTL22, MGA, MGST3, MICAL1, MIEF1, MIER2, MINPP1, MIXL1, MLANA, MMUT, MOB1B, MPHOSPH9, MRAP2, MRE11, MRI1, MRPS14, MTCH1, MTCL2, MTF1, MTIF2, MTRFR, MTTP, MYH9, MYLK2, MYOM2, MYPN, NAA20, NAALADL2, NAIP, NBPF11, NCAPH2, NCOA1, NDFIP1, NDUFA6, NDUFAF5, NECTIN2, NEK5, NFIC, NLGN1, NLRC4, NME4, NOD2, NOXA1, NUDT5, NUDT6, NUP50, NVL, OCIAD1, OPRD1, ORAI3, OSBPL9, OSR1, OSTM1, OTUD3, OXER1, P2RX6, PAIP2, PANX2, PARP15, PARP9, PAX3, PBX2, PCSK1N, PDIA5, PDXP, PEX5L, PEX6, PFN4, PGAP6, PGRMC1, PGRMC2, PHC3, PI15, PI4KA, PIGH, PIP5K1C, PLA2G7, PLAC8L1, PLEKHA7, PNRC1, POFUT2, POLK, POLR1A, POLR2J3, POLR3C, PPIL2, PPM1F, PPM1H, PPP1R26, PPP3CA, PPRC1, PRKAR2B, PRPF40B, PRPH, PRR14L, PRRC2C, PRRX2, PRUNE2, PTEN, PTPRF, PTPRM, PUS7L, QRFP, RAB3B, RAB40C, RABGAP1, RAD17, RARRES2, RASL12, RBBP9, RBL1, RC3H1, RCOR3, RECK, RECQL, RELN, REX1BD, REXO1, RFXANK, RIIAD1, RMDN1, RNF115, RNF123, RNF130, RNF169, RNF24, RNF34, ROCK2, RPL13, RPL22, RPP25L, RRM2, RTL6, RUBCNL, RUFY2, RUSF1, SAMTOR, SANBR, SARAF, SBNO2, SCYL3, SDHAF3, SELENOI, SEMA5B, SEPSECS, SERHL2, SERPINB9, SETMAR, SF3A1, SFT2D1, SH2D4B, SH3BP5L, SHANK3, SHARPIN, SHOX2, SIGLEC15, SLC14A1, SLC17A5, SLC25A29, SLC27A3, SLC27A5, SLC29A2, SLC33A2, SLC35A2, SLC37A3, SLC39A7, SLC7A7, SLFNL1, SMARCB1, SMARCD1, SMC6, SMTN, SNAP25, SNAP29, SNN, SNRPD3, SOX2, SOX21, SOX5, SPAST, SPC24, SPIN2B, SPON2, SPRED1, SPRED2, SPRTN, SPX, SRP9, STK35, STRADA, STRN, STUB1, STXBP4, SUSD5, SYS1, SYT12, TAF1B, TAF3, TAF5L, TAPBP, TBC1D22B, TBL1XR1, TCF20, TEF, TET2, TET3, THBD, THOC5, TICAM1, TIGD1, TIPIN, TLN2, TLR2, TMBIM6, TMEFF1, TMEM100, TMEM123, TMEM129, TMEM132A, TMEM14B, TMEM14C, TMEM200C, TMEM51, TMEM60, TMUB1, TNFRSF4, TNRC6B, TOR1AIP2, TP53BP2, TPGS1, TPR, TRAK2, TRIM7, TRIM8, TRMT6, TRMU, TSPAN6, TSPYL4, TTC24, TTC31, TTI2, TUBG1, TUBGCP3, TWF1, TXNDC12, TYK2, UBAP1, UBE2L3, UBXN2A, UCHL3, UHRF1, ULK4, UPK3BL1, UQCRC2, URB2, USF3, USP30, USP37, VIT, VPS16, WARS1, WDCP, WDR24, WFDC1, WIPF2, WNT10A, WNT6, WWP1, XKR5, XRCC6, YIPF3, ZBED4, ZBTB12, ZBTB40, ZC3H7B, ZER1, ZFP69, ZMYM1, ZNF121, ZNF124, ZNF142, ZNF208, ZNF229, ZNF37A, ZNF404, ZNF557, ZNF610, ZNF621, ZNF641, ZNF669, ZNF791
